Paper: PMC11087057
Gene lists read by software from the paper's tables and supplementary files (Rummagene). Names were converted to human gene symbols, whatever the organism studied; row order is not kept.

Column: NIHMS1986838-supplement-1.pdf-0-Protein
Genes (5): ACTA2, ACTB, LMOD1, MYH11, VCL
